Paper: PMC5940770 (part 33 of 49)
Gene lists read by software from the paper's tables and supplementary files (Rummagene). Names were converted to human gene symbols, whatever the organism studied; row order is not kept.

Column: 41598_2018_25357_MOESM4_ESM.xlsx-Pathway_database-Unnamed_339
Caption: we queried the induced DE genes in the MSigDB database32. Nine of the top 1**5**  Supplementary table 5
Genes (98): SNAPC2 XIAP MED6 SEMA6A TPX2 ERN1 RAMP2 SOX18 OR10H3 PDCD7 TOM1 RHOT1 RHOT2 ERP44 PTPN3 NDP CDC42 PTPRE PTGES3 NFYC RPS6KA1 GPR137B RPAIN PNLIPRP1 KCNE2 ENPEP LRPAP1 XRCC6 SLC43A1 SLC4A2 GPR183 YARS1 RPS3A SMARCD3 NEK11 FOXL2 MEF2B LYN EPHA2 MYLIP KDM5B NR2C2 PHF12 LIMA1 MRPS11 IL21 PCBP1 INS UQCRB TGFB1 FGF18 SYPL1 ENPP3 EHF RB1 GEMIN2 NPC1L1 SLC7A10 SLC1A3 PPIA TAF6L RANGAP1 KDELR2 JMJD1C ERCC6 HIGD1A LSM3 HMGCR TRPV1 ZNF624 DRC7 NOD1 EIF4A3 MDGA2 ZNF157 CRHBP PRKCB CLDN19 CR1 RBBP7 VIP HBB HLA-G CTSZ MED23 FBXO5 SMN1 OR6V1 PIK3R6 USE1 FOXN1 WRN PIGO TAC3 KAT6A IFNG MC4R TK2

Column: 41598_2018_25357_MOESM4_ESM.xlsx-Pathway_database-Unnamed_340
Caption: we queried the induced DE genes in the MSigDB database32. Nine of the top 1**5**  Supplementary table 5
Genes (93): TAF7 RDH12 SLC4A3 PIGS YWHAZ SYT1 ZACN PHF21A RAMP3 TRPC4 MED24 SEMA6D LST1 RBL1 ENTPD1 IFNGR2 NR2F2 SMARCA1 ERCC8 PHB1 NKX2-5 FIGLA TRPV2 SLC1A6 KCNF1 CLDN2 PNLIPRP2 NDUFS4 NPFF GEMIN4 LRRN2 SLC7A11 FOXN1 MRPS12 SOX21 HBD FOXO3 KAT6B VIPR1 H4C16 NOX4 RAP1GAP EIF4B PTPRF ENPP1 GPR15 KHDRBS1 LSM4 XIAP IRAK3 NEK4 UQCRC1 IL27 FGF18 CCDC3 HNF1B JMY OR10H4 EPHA3 PYY SLC43A2 RIPK1 UXT EHMT1 CDC42BPA TLK1 PTPN4 CRHR1 GPR19 ZNF625 MYLK SMARCE1 SNAPC3 TGFB2 ZNF174 MC5R TACC2 RHOT2 PCGF2 ERN2 CTTN MADD OR6X1 RRAGA RPF1 MEF2C TOMM22 RPS6KA2 PIKFYVE MDM4 PRKCQ MED7 ETF1

Column: 41598_2018_25357_MOESM4_ESM.xlsx-Pathway_database-Unnamed_341
Caption: we queried the induced DE genes in the MSigDB database32. Nine of the top 1**5**  Supplementary table 5
Genes (94): ZNF175 SNAI2 IFNL1 EPHA4 EIF4G2 LTK FOXO3 NF1 RAPGEF3 RAB22A MAP3K20 MCF2 TOMM34 UQCRH PIGT SYT5 SEMA7A MIF MALT1 KLF10 MEF2D GPR20 PHF12 NEK6 ZNF627 YWHAZ WASF2 TAPBP CRHR2 RPS6KA3 PNOC CCDC39 GEMIN5 KIF13B IRF2 CDC42BPB PTPRG EID1 ERO1A CLDN20 NPM1 HOXA13 ERG TSC1 OR10H5 MAFB NR5A1 ENPP2 SLC4A4 TRPV5 MRPS15 SNAPC4 MEIS2 ENTPD4 FIS1 RIPK1 PIP4K2A KCNG2 RGR KAT8 MYO3A OR6Y1 MED26 SMPD1 IFNK TLK2 SOX30 SLC7A2 VAMP3 PRKG1 SLC44A1 HBE1 REN GPR17 HMGB1 TAF8 EVPL LSM5 RIPK3 CUZD1 SLC5A7 RTKN PHF5A PCGF6 HMGA1 JUNB PTPN5 RBL2 NKX2-8 FOXO4 RPL11 FIGLA TGFB3 NPHP1

Column: 41598_2018_25357_MOESM4_ESM.xlsx-Pathway_database-Unnamed_342
Caption: we queried the induced DE genes in the MSigDB database32. Nine of the top 1**5**  Supplementary table 5
Genes (93): NR6A1 ERP29 OR7A10 VCP RAPGEF4 CXCL14 SLC44A2 TAAR5 ESR2 SH3GL2 TNIK SLC6A1 RTN4 RNF7 NPHP3 HBQ1 RENBP TRPV6 IRF4 SNAPC5 XCR1 FOXP2 PTPRH MOAP1 GPR176 ENPP3 FMR1 CLDN22 NTHL1 GEMIN6 MAP3K20 PTPN6 LSM6 SLC7A4 PSMA1 RAC1 MRPS16 GPR21 MEN1 KATNB1 EIF2AK1 IGF1R SLC5A1 CRIPTO NF2 EPHB1 RIPK3 EIF4G3 RHO VDAC1 SP1 PPIL2 EXT1 EPGN NKX3-2 MYOD1 TTK ZNF641 CDC42EP2 TGM3 PDS5B JUND MAP2K4 LY75 HNF1A RCC2 TONSL OR10J1 POSTN PHF21A PIGU HRAS HOXB13 MED27 MEPE ZNF189 RPS6KA5 MAGED1 FOXO4 IL3 FIS1 KLF11 MCHR1 SNCA SNF8 RPL3 ZNF443 KCNH1 PIP4K2B KIF1A TAF9 PIAS4 CCDC88A

Column: 41598_2018_25357_MOESM4_ESM.xlsx-Pathway_database-Unnamed_343
Caption: we queried the induced DE genes in the MSigDB database32. Nine of the top 1**5**  Supplementary table 5
Genes (93): EPHB3 OR7A17 CXCR2 PPP2CA MOV10L1 PIGV RLN2 LUC7L3 TH PITX2 ZNF443 HSP90AB1 NME2 EIF4H TACSTD2 TOPORS F2 GPR22 CDC42SE1 HOXC11 MCHR2 XPR1 NAA10 PHF5A IL31RA GEMIN7 SP100 TBP KCNH2 HOXC10 PIP5K1B UQCRC1 ESRRA MAP2K7 RPL35 FOXC1 EPHA1 SLC7A5 KAT2A MEST SNW1 REC8 CCM2 RERG GPR183 ZFP69 SLC44A3 RUNX1 MED30 CRTAM NPHS1 RAPGEFL1 SNTG2 SIAH1 METAP1 RNF7 ENTPD1 TUBB ERP44 PTPN7 KDM5A TGFA NME1 SNF8 PTPRJ CRK EIF2AK3 NFS1 PPT1 SLC6A2 PFDN1 VPS45 TNK2 RPS6KB2 FOXP2 NUAK2 RAC3 IGF2 MRPS18A KIF1B IRF7 ZNF197 NRF1 LY96 HBZ SLC5A2 KLF12 PSMA2 FRZB CLDN23 FMR1 RPS3A VDAC2

Column: 41598_2018_25357_MOESM4_ESM.xlsx-Pathway_database-Unnamed_344
Caption: we queried the induced DE genes in the MSigDB database32. Nine of the top 1**5**  Supplementary table 5
Genes (94): NAA15 F2R NME2 TP53 CLDN3 MGP EIF5 MGLL IGSF6 GPR25 EPHA2 VPS4B PTPN9 RTKN RGN CDC42SE2 KIF1C SNW1 RPS6KC1 RFC2 ZNF202 VDAC3 NPHS2 EPHB4 NRG1 MAP2K6 SLC7A6 ENTPD4 ETF1 TAS1R1 PIF1 GEMIN8 CCNA1 RLN3 SLC44A4 SOD1 EIF2AK4 NMI SLC5A3 PPP2CB TUBB4B PSMA3 OR7A5 RPL36 HOXD13 PTPRK RARS1 KAT6A NIM1K TP53RK RPS3A GPR19 RUNX3 SLC6A4 FOXC1 ZFP69B CYB5R3 IRF8 RPL37 RACGAP1 PLAGL1 KCNH3 PHF1 UQCRH MRTFB FRZB MPO HSPD1 LALBA TGFB1 FOXE3 KLF4 PRADC1 FSHR PIGY HSP90B1 SOD2 PIP5K1C M6PR CRKL SP2 OR10J5 MAF SIAH2 MRPS18C ETS2 TCOF1 MED4 MAP3K10 IL4 NUDT1 CSF1R HCLS1 THBS4

Column: 41598_2018_25357_MOESM4_ESM.xlsx-Pathway_database-Unnamed_345
Caption: we queried the induced DE genes in the MSigDB database32. Nine of the top 1**5**  Supplementary table 5
Genes (92): PITPNB SOX11 HPCAL4 CSF2RA CSF1R TPR SAP30BP RPP30 CCP110 ITGB2 RFC3 NAA16 TAS1R2 MAFA KCNH4 NPPA TRIB1 EVL GFI1 PITX2 OGG1 MARCO HCN2 RPL37A GPR3 FOXE3 NOP2 SOX12 MKKS ELAVL2 MRPS30 PHF5A GPR20 NOTCH2 PML MAPK12 EIF5A RTN4 ETV7 FARS2 OR7C1 FOXF1 RRH PRELP ZACN NLRP12 PTPRB SLC2A2 MED6 MLN TGFB1I1 ZNF649 IL5 CYC1 IKBKG SLC7A8 ELP1 VTI1A KAT6B NRIP1 MLLT6 SP3 OR10K1 RASGRP1 THY1 PIGZ RYK SLC44A5 SLC6A5 LAMA1 HSPA5 TDG KLK8 RAD50 SLC5A5 EPHA3 FST FSCN2 PPP2R1A EPOR PSMA4 PTPRM RHAG RTKN MRPS21 CLDN4 KIF20A ZNF217 EPGN SOD2 MAP3K11 CDH1

Column: 41598_2018_25357_MOESM4_ESM.xlsx-Pathway_database-Unnamed_346
Caption: we queried the induced DE genes in the MSigDB database32. Nine of the top 1**5**  Supplementary table 5
Genes (92): ELANE EXO1 GPR21 FTO HUWE1 KIF3B OR7C2 OR10K2 EPHA1 PIK3C2A KNG1 ORM1 SLC5A6 PRG2 PPP2R1B NOTCH2 SOX14 FOXF2 PTPRC IKBKG SP4 NAA50 ZNF655 MAFF NOTCH4 RASGRP4 MMS19 CSF2RB NSD1 PSMA5 ITLN1 EPS15 CDH13 SOX18 MRPS22 FARSB RPP38 FSHR MAS1 HDAC1 RHCG TRAK1 LAMB1 TIMELESS VTI1B MTCH1 MLNR SOX12 GPR31 SLC46A1 SGK1 RUNX3 SNAI2 TUBD1 RXFP1 GFI1B RAN KAT7 RTN4 RFC4 MRTFB MED7 PTPRN EVPL IL12RB1 PLA2G10 ELAVL4 EPHA4 MAP3K12 ZNF219 IL6 TGFB2 CLDN5 SLC7A9 PHOX2B CCR2 PMF1 SART1 TRIB2 POLR2K TEP1 CSNK1D TAS1R3 MAPK8 NMT1 HRAS CYCS FOXF1 SLC2A4 KCNIP2 RPL38 NPPB

Column: 41598_2018_25357_MOESM4_ESM.xlsx-Pathway_database-Unnamed_347
Caption: we queried the induced DE genes in the MSigDB database32. Nine of the top 1**5**  Supplementary table 5
Genes (92): ERBIN CYFIP1 OR7D2 OR10P1 TAS2R14 CLDN6 RFC5 MAPRE1 PTPRN2 PML GLI1 XPO6 SLIT1 KCNJ1 RPP40 RPL39 SLC8A1 CSF3R TRAM1 SGK2 NUFIP1 MAML1 LAMC1 KRT18 MC2R SLC47A1 SAP30BP IL12RB2 PPP2R5A SCG2 HDAC10 RASA1 PLA2G12A MX1 FOXF2 PLCE1 TUBE1 EXT1 RXFP2 MKX PRH2 FURIN KAT8 ICAM1 CDH15 GPR32 PSMA6 NOX4 GPR22 TRIM27 RUNX3 JAZF1 EXOSC1 NMT2 MEIS2 MAP3K13 TFIP11 HSD17B3 SOX21 NPR1 POLR2L MNAT1 FST TINAG FASTK RHOT1 ORM2 MRPS24 RC3H2 EPHA2 ENDOU CCR5 PTPRD SLC5A7 NAE1 PHTF1 EPHA5 IL12A SOX3 ZNF658 ELF1 TGFB3 FZD6 ZBTB18 CSNK1E SOX18 SNAP25 NPAS2 IL7 MMP3 SPI1 KIF4A

Column: 41598_2018_25357_MOESM4_ESM.xlsx-Pathway_database-Unnamed_348
Caption: we queried the induced DE genes in the MSigDB database32. Nine of the top 1**5**  Supplementary table 5
Genes (91): MAP3K2 FTO CSK NUP62 EP300 NNAT SAP30BP TAS2R16 RHOT2 PROK2 HTATIP2 MC3R SGK3 SOX30 PSMA7 NPM1 SNAPIN GLI2 RBBP4 PNMA1 PPP2R5B TGFBI PTPRE POLR3C PLAAT3 IL12B ZNF256 MTNR1A CCS FZD9 TUBG1 RDH16 FURIN KATNB1 MRPS28 MCL1 GPR25 NAGPA RPS19 PTPRO MNX1 CSNK1G2 NPR2 TRIP6 F2 SLC6A14 SOX8 SOX21 SCG2 RXFP3 SLC47A2 PIF1 SLIT2 TLE1 MYEF2 MEN1 JMJD1C MLF1 OR7D4 CLDN7 EPHA8 LCK ELF2 KCNJ10 CDH24 SPIB GPR34 OR10Q1 SLC9A1 COP1 HDAC11 SCIN OXSR1 XPO7 RPL3L ICAM2 MAML2 NR0B1 ERBB3 THAP2 TRIO CYFIP2 PLOD1 FBXL2 IL13RA1 CXCL8 KIF5A EPHA3 KRT4 FXR1 EXOSC10

Column: 41598_2018_25357_MOESM4_ESM.xlsx-Pathway_database-Unnamed_349
Caption: we queried the induced DE genes in the MSigDB database32. Nine of the top 1**5**  Supplementary table 5
Genes (90): EPHB1 RIMS1 PITX2 MRPL12 PTPRR RPS19BP1 OR10R2 JMY TAS2R3 SCIN MRPS35 HTT KCNIP3 CDH5 F2R SPG7 NR0B2 SLIT3 ZNF263 LDLRAP1 SLC9A2 GPR3 LANCL2 KIF5B RECK PABPC4 SEMA4D SNCAIP NCSTN ZNF708 SLC4A1 KCNJ11 NPY PPP2R5C PNO1 IL17C ERBB4 PMM2 GAA OR7E24 SLC6A2 MTNR1B ELF3 YKT6 PRR4 HDAC2 EXOSC2 MDFI THRAP3 GPR35 TGFBRAP1 FBXL4 KMT2A SP1 MAML3 CCT6A EPHA5 ORC2 GLIS1 CSNK2A1 IL13RA1 NPTN SOX30 SCG2 POLR3G EPHA4 IL9 TRNT1 FZD2 RBM14 MC4R RPL4 SQSTM1 NR4A3 TUBGCP2 CSNK1G3 CYLC1 PTPRH TLE2 FXR1 RXFP4 PSMA8 SGMS1 MAP3K3 FZR1 MYH11 ICAM3 CLDN8 MRTFB PLA2G1B

Column: 41598_2018_25357_MOESM4_ESM.xlsx-Pathway_database-Unnamed_350
Caption: we queried the induced DE genes in the MSigDB database32. Nine of the top 1**5**  Supplementary table 5
Genes (92): THPO HDAC3 OXER1 GAS2 RPS19 JUNB CSPG4 TAS2R4 EPHA8 GPR37 NSD1 MDM2 CDHR2 SGMS2 SOD1 LATS1 TSSK2 KDM5A KLHL2 RPL41 KGD4 GPR31 POLA1 MYO18A OR10S1 NR1D2 SP100 SOX5 CCT7 MAP3K4 TUBGCP3 SERPINB2 EPHB2 SPOCK1 KCNJ12 MSTN RCC1 GLIS2 MC5R GALR2 IFI16 CLDN9 REG3A RPA1 PRSS2 S1PR1 NDUFS4 SEMA4D LGALS1 FZD5 FZR1 PPP2R5D MMP9 PNPLA3 ZNF274 MLF1 ILF2 IL17F YWHAH OR7G1 SMAD2 NR6A1 PLA2G2A ELF4 PTPRS NET1 PARP1 NPTX1 EREG POU2F1 IFNLR1 SCIN TRPC4AP MAP2K3 TIMM50 SLC9A3 FARS2 ICAM4 ZNF773 CYP19A1 EXOSC3 PTPRJ SLC4A2 SLC6A5 TLE3 PSMB1 FBXL6 RPS7 CSNK2A1 SRCAP EPHA5 PLAG1

Column: 41598_2018_25357_MOESM4_ESM.xlsx-Pathway_database-Unnamed_351
Caption: we queried the induced DE genes in the MSigDB database32. Nine of the top 1**5**  Supplementary table 5
Genes (91): LGALS12 PSMB10 CDK5 NPY JUND GPR32 RPS6 KCNJ15 TUBGCP4 GAS2 NEDD8 EPHA8 ELF5 GPR39 S1PR2 MCC OR10T2 MYOZ1 FARSB CSNK2A2 SLC9A5 TSSK3 SMAD3 POFUT1 ZFYVE16 MAP3K5 NUAK2 EPHB3 RPL5 MTF1 PLAGL1 NRDC ICOS SPON2 IFNL1 IL18RAP GATA1 EPHB2 CYP46A1 NGEF NR2C2 SLC6A6 PRSS3 CSPG5 KMT2A EXOSC9 DRC4 SREBF1 TAS2R43 THRAP3 MDM4 SEMA4D FZD9 SERPINB9 SLC4A3 RPA2 TRPS1 SP1 EVI2B PTPRM MARS2 CLEC1A LATS2 IFRD1 KDM5B SPRY2 FBXO11 PTPRT MRAS TMEM176B PLA2G2D RGS19 MSN SP2 PA2G4 TOP1 HDAC4 POU2F3 SIK1 POLH PPP2R5E REC8 PARP3 ILF3 RRP1 SERPINB2 KPNA1 GLIS3 CCT8 OR7G2 ZNF35

Column: 41598_2018_25357_MOESM4_ESM.xlsx-Pathway_database-Unnamed_352
Caption: we queried the induced DE genes in the MSigDB database32. Nine of the top 1**5**  Supplementary table 5
Genes (90): GATA4 IL27RA TAS2R5 SLC9A6 RFC1 KCNJ2 SLC6A8 PABPC1 DRC4 EZH2 POU4F1 NQO1 PRSS8 HDAC5 PLA2G2E PRCP TSC1 SERPINB2 RPA3 KHDRBS1 EPHB4 CDK5R1 LGALS9 S1PR3 EPHB1 POMGNT1 SIK2 TUBGCP5 PARP4 ZNF92 CLEC1B GMDS CYTIP SP3 TNFSF12 ZFYVE9 NEK11 SERPINB9 MECP2 ZNF367 FASTK PLAGL2 THY1 MTIF2 OR7G3 GAA ELK1 SRD5A2 POLI PTPRN2 KAT2A SMAD4 GPR34 NMB IGF1 SLC4A4 MAX MSTN GATAD2A RHBDL1 OR10V1 CD207 MLLT1 ST8SIA2 CSNK2B PTPRU SERPINF1 EPM2A NAE1 SREBF2 MAP3K6 ICOSLG INHA GPR4 MTSS1 PSMB2 NRP1 MCHR1 FBXO2 KPNA2 LAX1 TOP2A RRP9 SP2 EVL IL6R TSSK4 NR2E3 CCN2 OGT

Column: 41598_2018_25357_MOESM4_ESM.xlsx-Pathway_database-Unnamed_353
Caption: we queried the induced DE genes in the MSigDB database32. Nine of the top 1**5**  Supplementary table 5
Genes (89): ZNF45 KCNJ3 PCBP4 TBL1X PLA2G2F TOP2B CLEC2B GPR42 SFN MSX1 F8A3 CTNNBIP1 STAT2 RPA4 IFI27 PSAP TSSK6 PMS1 PSMB3 MYBBP1A POMT1 SRI EPRS1 F2R EPOR GATAD2A PAIP1 IGF2 GATA3 OR8A1 HDAC6 TSPO MTIF3 OR10W1 SMARCD3 NAIP PTPRO ST8SIA4 SIK3 FBXO22 MED1 NMBR NR2F2 RHOA TUBGCP6 CTLA4 PRKACA RPL6 SP4 EPHB2 ZW10 SLC9A7 GATM GPR35 FBXL2 CD247 KPNA3 RSF1 RLBP1 NUDC GATA6 TNNI3 POLQ SLC6A9 NR2E3 INCENP D2HGDH CEACAM4 SLC4A5 KAT6A KLF10 MEIS2 ZNF98 MLLT6 OXSR1 IL2RA LIF S1PR4 ELL MAZ MAP3K7 INHBA LDB1 NEK4 SERPINB9 PTPRZ1 GMEB2 TMED1 POU4F2

Column: 41598_2018_25357_MOESM4_ESM.xlsx-Pathway_database-Unnamed_354
Caption: we queried the induced DE genes in the MSigDB database32. Nine of the top 1**5**  Supplementary table 5
Genes (87): CEACAM5 IGFBP3 NR3C1 NRL PSMB4 PPARGC1A PLA2G3 IFI35 STAT3 KLF11 TTK PTPRR POU5F1 NEK6 RTCA SLCO1A2 MAP3K9 TWF1 ERBB3 S1PR5 FBXO3 GPR37 PRKACB ROBO1 DAD1 TECTA F2RL1 SAA1 TOPBP1 GMNN UHMK1 ZNF85 SPI1 ZWINT MEN1 PTGDR2 NCKAP1 SKAP1 EPHB3 MSX2 PTGDS TPD52 NMS LDOC1 GATA4 GCM1 CTNND2 RNASE3 ING2 KPNA4 SLC7A10 MED12 INHBB MYCN SOS1 KCNJ4 PCSK9 OR8B12 RPS27 PMS2 SLC4A7 SST NUP62 MMS19 RHOF CLEC2D CD2AP PATZ1 SFRP1 IL2RB POLR1C HDAC7 CTNNA3 FAF1 GATM TNF ELL2 ERAP1 KAT6B MBD1 SFN OR10X1 MTRF1 FBXL4 GCLC P4HB LITAF

Column: 41598_2018_25357_MOESM4_ESM.xlsx-Pathway_database-Unnamed_355
Caption: we queried the induced DE genes in the MSigDB database32. Nine of the top 1**5**  Supplementary table 5
Genes (88): GMPS POU6F2 TOPORS RPS27A SSTR1 CD2BP2 NCR1 TENM1 KCNJ5 UPF1 UPP2 GCLM SPIB PADI4 STMN3 ERBB4 IL31RA FAM107A HDAC8 ELL3 SFRP1 GPR45 SAA1 INHA ROS1 IFI6 MAP4K1 ROR1 SOS2 CX3CL1 PLA2G4A TGFB2 SLC4A8 MFN2 ZRANB2 PPAT SELENOS F2RL2 TNFRSF11B POLR1E TTN FBXL6 SLC7A11 SUB1 LRP5 TRAPPC4 NF2 NTF4 PSMB5 FBXO6 SFRP5 GEMIN2 ERBB2 KLF12 GCM1 EPHB4 CEACAM6 SMG1 OR10Z1 CTNNB1 CLEC4A MDFI PTPRT IGFBP4 RPL7 MNAT1 OR8B4 MED13 PDIA2 SLCO1B1 GATA6 MXD4 RHOJ KPNA5 SH3GLB1 GPR39 MTM1 LEP NMU PRKACG MYH10 KAT7 PAWR INS RUVBL1 NR5A1 DBNL PTHLH

Column: 41598_2018_25357_MOESM4_ESM.xlsx-Pathway_database-Unnamed_356
Caption: we queried the induced DE genes in the MSigDB database32. Nine of the top 1**5**  Supplementary table 5
Genes (84): POLR2A GEMIN4 RUVBL2 NMUR1 LIF IKZF1 TWF1 RPL7A PLA2G4C PNKP SLC7A2 PDIA5 SLC4A9 MED14 RHOT1 FBXO11 USH1G PSMB6 FBXO7 NDUFA13 IP6K2 MYH6 SSTR2 SUFU PAX8 EREG EPOR MDFIC INHBA CEACAM7 GCLC TRIM13 ROR2 OPRM1 MYBBP1A SLCO1B3 MNT IFIH1 TNXB PPOX CD320 MIA3 SFRP5 GPR4 ELP2 SGPL1 CLEC4M KCNJ6 KAT8 NR5A2 PRKAR1A GRM8 OR8B8 ERBB3 TP53 UPF2 MAP4K2 F2RL3 KPNA6 GEMIN2 HDAC9 PTPRZ1 SPTA1 GCM2 IL6 SNRK FAM156A TAGLN3 PTN TGFBI NFS1 NTSR1 SCT PPARD PAK1 GPR50 SQSTM1 DBT CX3CR1 KLF4 MUSK LTA OR11A1 SHH

Column: 41598_2018_25357_MOESM4_ESM.xlsx-Pathway_database-Unnamed_357
Caption: we queried the induced DE genes in the MSigDB database32. Nine of the top 1**5**  Supplementary table 5
Genes (87): OR11G2 KCNK1 FBXO2 USE1 ERN1 MID1IP1 MYC SPHK1 SRCAP PTX3 PAK2 GEMIN4 FBXW2 SH3GLB1 NR6A1 NHP2 STEAP1 SLC5A1 UTRN NMUR2 PBX1 GRSF1 OSM IKZF3 PPARG PXK SIK1 TXK SUPT3H HES6 RRM2 TRIM15 RPSA MYH7 FADS2 CLEC5A TP53BP1 OR8D1 GCNT2 NDUFS1 RHOT2 PRKAR1B GCLM ELP3 IL6R POLR2B LTB CXCL1 IRF4 SERPINE1 MED16 SAP18 CEACAM8 MYBPC3 TBR1 MAP4K3 CD63 KPNB1 IFIT1 CXADR DCT SPTAN1 TIMM10 LIMA1 ERC1 NTSR2 MDM2 GEMIN5 PRG3 SSTR3 GPR52 GPR42 TRH KATNB1 POLA1 PLA2G4D S100A12 SLC7A4 MNX1 ERBB3 PDLIM1 SGPL1 INTS1 SCTR FAM32A PSMB7 KLF7

Column: 41598_2018_25357_MOESM4_ESM.xlsx-Pathway_database-Unnamed_358
Caption: we queried the induced DE genes in the MSigDB database32. Nine of the top 1**5**  Supplementary table 5
Genes (86): CELSR1 FBXW7 SLC5A11 IL10 OSMR STAB1 TYK2 LTBR MYH9 SLC7A5 MDM4 FAM50A KRT18 QSOX1 LST1 INTS10 UXT SAP30 IFIT2 TFAP2B SPTB GEMIN6 KLF9 GSC2 FBXO22 ELP4 DCTN2 KCNK17 GDA GCM1 SCARB2 ERCC8 OR14A16 OAT TRIM27 MAP4K4 PF4 PTGDS POLD1 GEMIN5 CXCR2 NIM1K STX1B PVR SREBF1 OR8D2 SIAH1 MYEF2 HIF1A PBX3 SHH PAM POLR2D MYCN NDUFS3 PPARGC1B TSHB CLEC7A TRIM24 GPR55 SRPK1 NPB ITLN1 SIRT2 RYK MRPL12 RICTOR CXCL10 RSF1 EVI2B IL6ST CD79A SH3GLB1 PTGDR2 TIMM13 KCNIP3 SUPT4H1 PLA2G4F SERTAD2 PRKAR2A NRF1 PSMB8 MED17 FASLG ERBB4 MIF

Column: 41598_2018_25357_MOESM4_ESM.xlsx-Pathway_database-Unnamed_359
Caption: we queried the induced DE genes in the MSigDB database32. Nine of the top 1**5**  Supplementary table 5
Genes (84): MLF1 MED24 MAP4K5 TIMM8B QSOX1 FANCA SERTAD3 PSMB9 SURF1 IL7R NRIP1 RUVBL1 SPTBN1 IL12B PA2G4 GEMIN6 RPL8 POLE SUPT5H TRRAP NF1 CLN3 MECP2 EREG OR8D4 HIGD1A TGFB2 MSC FES SREBF2 SCAF11 PBX4 KPNA1 NLRP12 GDF10 EXT1 IFIT3 NPBWR1 OR14C36 CXCL11 GSPT1 SIVA1 PTGES3 CELSR3 POLR2E VASP LASP1 ADGRG1 SCARA3 TWIST1 PRKAR2B MYL2 GCM2 KCNK3 CD99 FCAR SLC5A2 PINK1 DCTN3 ENO1 STC1 TRIP12 RND1 TYRO3 SMO PRKN SELP CXCR3 SRPK2 MAFB GEMIN7 SIAH1 MYF5 PLA2G5 RAF1 LYN INTS12 JMY GPR45 PPIE KDM5A VAMP3 SLC7A6 FBXO3

Column: 41598_2018_25357_MOESM4_ESM.xlsx-Pathway_database-Unnamed_360
Caption: we queried the induced DE genes in the MSigDB database32. Nine of the top 1**5**  Supplementary table 5
Genes (88): SCARF1 MAGED1 THY1 CDA CXCL12 MNT ERN1 GTF2B KCNK4 PLA2G2D SRPK1 TIMM9 SPTBN2 FGR CXCL8 POLR2J ERG NF2 STAT1 FCER1A GPR6 KAT6A OR8G1 PLA2G6 SDAD1 NPBWR2 INTS2 MYF6 SLC5A3 IL17F PSMC1 PRKCA H4C16 PTGS1 MALT1 PAWR TRIP4 NMT1 GDF11 POLH FBXO6 RUVBL2 VCP RAB35 SIVA1 RPL9 GPR50 LCAT SLC7A8 MAPK10 TSPYL2 KDM5B KPNA2 SST GEMIN7 SELPLG TAPBP MED1 STC2 VILL SMAD3 NRL UBB CENPF DCTN4 GDA SLIT2 TADA3 PCBD2 STK10 RBM14 SFTPD OLR1 UHMK1 F2R CXCR4 MED30 PARP1 CLN5 MYL3 PQBP1 OR14J1 IFITM1 GFAP RND3 ENPP7 FANCC MSL3

Column: 41598_2018_25357_MOESM4_ESM.xlsx-Pathway_database-Unnamed_361
Caption: we queried the induced DE genes in the MSigDB database32. Nine of the top 1**5**  Supplementary table 5
Genes (85): MPO MED4 SRSF10 MAML1 F2RL1 UNC5C GFAP HMGA1 RPLP0 MED12 MYO6 OMP SSTR1 GGA2 MSTN STAT2 GTF2E1 POLR2L DDOST KAT6B PARP2 NSD1 CXCR5 CXCL14 CEPT1 IL18 EP300 INTS3 SLC5A5 NPFF STRN4 ULK1 PRDM1 FBXO11 SMNDC1 VPS45 GPR52 SDCCAG8 PLBD1 TAF1L PCNA NMT2 ADGRG2 RET IFITM2 FBXO7 KRT7 POLQ MYH11 PTPRC PLA2G2E TRAPPC10 PRKCB FKBP4 SGMS1 ERN1 TTF2 NFKB1 SMAD3 EVI2B LDLR RBP4 SCTR KHDRBS1 INHA SLC7A9 TRPC3 CLPTM1 PSMC2 MAPK11 FCER1G TRIP6 SPTBN4 TIMM8A MYL4 SEMA4F STK11 VIM PCGF6 RNF19A CDC123 KCNK5 GDNF OR14K1 GDF10

Column: 41598_2018_25357_MOESM4_ESM.xlsx-Pathway_database-Unnamed_362
Caption: we queried the induced DE genes in the MSigDB database32. Nine of the top 1**5**  Supplementary table 5
Genes (88): TAF6L LANCL2 NPFFR1 FKBP5 POLR2M PTS SPTBN5 MAPK13 OR1A1 NNAT U2AF1 CMKLR1 MERTK F2RL2 GPR55 PLD1 KAT8 FBXW2 EPAS1 PDAP1 MTERF1 SH2D2A OR8G5 VPS4B SNCA RPLP1 ROCK1 ERN2 MYOD1 SSTR2 PARP3 RIPK4 PRDX3 CXCR6 MAML2 PRKCD HNF1A PSMC3 MYH3 WAS CDC16 NFKBIA INHBA PLA2G7 MYL5 INTS4 SRSF12 STAT3 TRPA1 VRK1 SLC12A4 IFITM3 GGA2 TMOD2 STK16 GTF2E2 KLF10 UPK1A IL1RAPL2 FBXO5 LDLRAP1 DDX6 SIGLEC8 EXT1 MED13 TSHB SLC5A6 SEC13 PDCD4 CFTR SETX POLR2B FCER2 NUFIP1 GFRA3 SMNDC1 REG3A GPR65 CXCL5 STX1A GDF11 MAP2K6 OPA1 GGA3 MXD4 TRPV2 SLC8A1 KCNK6

Column: 41598_2018_25357_MOESM4_ESM.xlsx-Pathway_database-Unnamed_363
Caption: we queried the induced DE genes in the MSigDB database32. Nine of the top 1**5**  Supplementary table 5
Genes (87): NPFFR2 TRPC1 REN PLD2 TUBB CXCL6 DECR1 SEH1L CHL1 GHR UBE2I CNGA1 CYB561 SLC1A3 ORC2 GTF2F1 TPP1 SLC5A7 FEN1 LGTN MET KLF11 VRK2 CDC27 MAML3 HNRNPA0 FKBP6 KATNB1 TAF8 SUB1 STAT2 PARP4 MAPK12 F2RL3 SOCS2 SLAMF1 WASF1 SLC9A1 INS POLR3C KCNK7 GGA3 FFAR1 PLAT VTI1A GPR68 FBXW7 GIT2 SRC PYCR1 PDF NHERF4 PRKCE SNCA OPA3 MZF1 RPLP2 NLGN1 RNF11 EPC1 RPS14 IFNA1 IL2 STK17A MYL6 PSMC4 INTS5 STX1B F2R SHANK1 GDNF NR4A3 SSTR3 OR1A2 MTF1 ERO1A TULP1 LATS1 MAPK14 MXI1 MED14 PREB ADGRG1 MYH6 UPK1B POT1 OR8H1

Column: 41598_2018_25357_MOESM4_ESM.xlsx-Pathway_database-Unnamed_364
Caption: we queried the induced DE genes in the MSigDB database32. Nine of the top 1**5**  Supplementary table 5
Genes (87): PCMT1 OR8H2 EPHA5 NLRC4 NSD1 STK17B SGO1 PDGFA GIT2 PLG RNF139 WASF2 GLE1 GPR6 CDC42 MMD STAT3 ERP29 MED16 MAP2K3 RARS1 UBTF RNASE2 MAPK8 INTS6 RPS6KA5 INSR FGF10 PLD3 NAA15 HNRNPA1 TULP2 SYN1 LIN7A SUPT16H SOCS2 FFAR2 MYH7 FKBP9 LDB1 SLC9A2 PER1 SLC29A2 MYL6B MXD4 KCNMB1 VTI1B SORL1 SREBF1 DEGS1 UPK2 KLF12 F3 GFRA3 POLR3G OPN1LW CNIH2 RPN1 TARBP1 PSMC5 TRPC3 GPR75 FES TUBB4B CYBB POU1F1 WNK1 PA2G4 MYC GHRHR GTF2F2 CHMP1A SLC22A2 IFNA10 OR1B1 TRAPPC4 SIGLEC6 NPS CXCL9 F2RL1 KDM5A SLC5A8 IL20 PRKCG SSTR4 PRKAR1A SOCS3

Column: 41598_2018_25357_MOESM4_ESM.xlsx-Pathway_database-Unnamed_365
Caption: we queried the induced DE genes in the MSigDB database32. Nine of the top 1**5**  Supplementary table 5
Genes (88): RPL11 PDGFRA SLC9A3 PEX14 CYSLTR1 GLG1 GPRC5A MAPK8IP1 SLU7 RNASE3 MAPRE1 SLC6A1 FGF12 SLC11A1 FGR RNF14 SSTR5 IFNA14 MYH9 PLD4 SOCS3 TARBP2 KLF4 OR8H3 XPO6 CXCR2 WNK2 GLE1 SUB1 SOD1 TYMP FADS2 GHRL IRAK3 TRIM3 SPN RPN2 SGO2 FFAR3 UPK3A NLRP1 LMAN1 RRP9 UTP18 INTS7 POLR3H PSMC6 CNKSR1 MED17 MYBBP1A FMOD SRGAP1 MR1 OR1C1 SYN2 CHRM1 F2RL2 MYO16 POU2F1 GHR OPN1MW PRKCH WHR1 DERL1 KL CDC42EP2 MYL9 NSUN2 TRPC4 PARP1 IL27 GTF2H1 PLOD1 MAP3K10 KCNMB2 NAA16 ERP44 NPSR1 PCNP ADGRG2 HNRNPA2B1 SUPT3H LIMA1 PRKCQ SLC22A4 TYR EPHA8 WASL

Column: 41598_2018_25357_MOESM4_ESM.xlsx-Pathway_database-Unnamed_366
Caption: we queried the induced DE genes in the MSigDB database32. Nine of the top 1**5**  Supplementary table 5
Genes (88): MYC NUAK2 NPW INTS8 RSF1 POLR3K MYO18A PSMD1 CHRM2 UCN FNTA FGF13 WNK3 GHSR WBP2NL PFDN5 STK3 OR8I2 TBX10 MYL6 OPN1SW MRC1 OR1D2 GTF2H4 GPR65 MAP3K3 MED20 F2RL3 VANGL2 MAPK8IP2 SUFU UTP20 TAAR1 FASLG PDS5B LIMD1 PRPF6 CNN2 CYTH1 SOCS5 PRKCQ XPO7 SRGAP2 GHRHR SKA1 FGFR1 UBB IFNA16 POU2F2 PATZ1 TRPC5 PLOD2 MCL1 EPHB2 IRF9 RPS10 GLIS2 RNASE6 DERL2 SOD1 HNRNPC GLG1 PLD6 SLC6A11 IL3 CXCR4 NLRP2 RPL13 SYN3 GPRC5C NANOG SLC9A5 SON SMAD2 RNF144B ETF1 LMAN2L KCNMB3 PCSK5 CDC42EP5 MYL11 KRT1 SSTR1 SUPT4H1 SLC12A1 KLF7 SLC2A4 FKBP4

Column: 41598_2018_25357_MOESM4_ESM.xlsx-Pathway_database-Unnamed_367
Caption: we queried the induced DE genes in the MSigDB database32. Nine of the top 1**5**  Supplementary table 5
Genes (88): SUPT5H HNRNPF RNF217 GPR68 PHB1 POP1 LALBA CHRM3 FNTB LITAF EVPL MAPK8IP3 F3 OGT FGF18 YKT6 TBX19 IRAG2 NAIP MDFI INTS9 PCSK9 PML IFNA17 MED21 NPY SMAD4 KCNMB4 SLC9A6 NLRP3 SAC3D1 PAWR UBB PDZK1 PSMG4 SSTR2 SRGAP3 EPM2A RPL14 SLC12A2 RNASET2 MSR1 OR1D4 GTF2I SOD1 GJB1 SLC6A12 TAAR2 FKBP5 SYPL1 FCAR CYTH2 DERL3 UTS2 OR8J1 UBR3 SKA2 WNK4 MYCN WIPF1 STK36 CXCR5 GNAS MYO18B KLF9 FGFR3 VCL MAP3K5 TRPM1 GLIS2 PLIN1 SUPT3H IRS1 GHRL OPN4 CDC6 MYL6B SLC30A5 SON POU3F1 GRID2 SPATA4 IL31RA PSMD10 CNPY2 UTP3 PRKCZ CIAO3

Column: 41598_2018_25357_MOESM4_ESM.xlsx-Pathway_database-Unnamed_368
Caption: we queried the induced DE genes in the MSigDB database32. Nine of the top 1**5**  Supplementary table 5
Genes (87): IPO5 MDM2 MAPK9 GPR75 SSTR3 FCER1A FGFR4 SON KCNN1 ST8SIA2 FHL2 CHRM4 STK38 UBE3A OR8J3 SUPT4H1 KPNA1 MST1R ROCK1 ERBB2 YWHAH RPL15 KDR MED23 PLIN2 PSMD11 VCX LAMA1 SPHK1 HNRNPH1 PDF FOXP3 GNAZ TADA2A PAX1 CDC7 LMX1B EXT1 GTF3A CYTH3 IFNA2 RPS11 OXSR1 RNH1 TBX2 SYT1 DES POP7 CXCR6 UNC119 MYEF2 CNR1 GHSR SAFB GRIK1 PEMT TAAR5 ATP23 OR1D5 SLC9A7 GNAS MYO1A NME1 NCOA6 SLC6A14 SLC34A1 NPY1R NBN SPATA4 POU3F2 OPRK1 GJB5 FKBP6 TRPM2 PHF12 SLC12A3 MYO16 PMS1 FADS2 MAPK1 PTF1A IL4 LRP1B VEGFA ZW10 SMARCA2 PRKG1

Column: 41598_2018_25357_MOESM4_ESM.xlsx-Pathway_database-Unnamed_369
Caption: we queried the induced DE genes in the MSigDB database32. Nine of the top 1**5**  Supplementary table 5
Genes (87): PRKG2 CNR2 NSD2 P4HB PHF21A KPNA2 ZFYVE16 ERBB3 GNL3 IPO7 GJB1 MYF5 MDM4 RNPEP STK38L KCNN3 TAAR6 LRP2 MED24 IFNA21 DFFA OPRL1 DAB2 CXXC5 NDUFA13 LAMB1 CDCA5 LRRFIP1 PPARGC1A SSTR4 FCER1G FASLG UGT8 MAPT VIP SLC12A4 SKP1 FLOT1 FRK SMARCA4 POU3F3 SYT5 SASS6 NME2 RPL18 HNRNPH2 RPS12 XYLB PMS2 F2 TADA3 TBX21 SUPT5H VCX3A NCK2 ST8SIA4 IL7 ROCK2 CHRM5 KHDRBS1 MYO1C PAX2 OR1E1 SLC6A15 GLI1 SPHK1 PSMD12 GTF3C2 PDPK1 OR8K1 TRPM5 NPY2R PGF SRA1 MYOD1 SLC34A3 PLTP MTNR1A MAPKAPK2 USH1C PYCARD FHOD1 SLCO1A2 FKBP9 GPRC5A GNAZ GRIK2

Column: 41598_2018_25357_MOESM4_ESM.xlsx-Pathway_database-Unnamed_370
Caption: we queried the induced DE genes in the MSigDB database32. Nine of the top 1**5**  Supplementary table 5
Genes (86): FCAR NECAB3 RPS6KA4 GRIK3 IFNA4 FIBP MTNR1B TAAR5 PIM1 PAX3 MYO3A SSTR5 SLC12A6 LAMC1 SATB1 ITGA1 GPRC5C STIP1 PYDC1 SRGN SPI1 DFFB GOLGA3 DAG1 SMARCA5 MARK1 MARK4 SRA1 FURIN KRT7 USH1G OR8K3 PADI4 TBX22 NME3 PPARGC1B PSMD13 FLT1 CNTFR GLI2 TAF1A RS1 STK4 CDH1 RPL18A UNC5C F2R OPRM1 LRP3 KCNN4 PROC MED26 MAP3K20 SLCO1B1 PMVK MYOZ1 ERC1 MECP2 VWF TADA3 CXCL8 NDN PGGT1B POU3F4 WNT1 SKP2 HNRNPK CYCS TAAR8 TRPV1 PHF5A GNL3 ZFYVE9 GJB5 VCX3B MYF6 SLC40A1 CHRNA1 OR1E2 SLC6A18 FCER2 KLF10 GTF3C4 FMOD LTB NPY5R

Column: 41598_2018_25357_MOESM4_ESM.xlsx-Pathway_database-Unnamed_371
Caption: we queried the induced DE genes in the MSigDB database32. Nine of the top 1**5**  Supplementary table 5
Genes (83): TBX3 FUT1 RTN3 SCIN MARK2 PIAS4 GLI1 UTP11 GRID2 GOLGA3 OR1D2 PAX5 SLC4A1 PSMD14 PAK1 LRP8 TAC1 LAT2 SMARCB1 PIM2 GTF3C6 RPS6KA5 CHRNA2 TRPV2 GOLGA4 ZW10 MATK LTBP4 KCNQ1 TBL1X PROS1 ERCC1 FLT3 STAB1 WNT11 FNTA FIGLA PPIG MYO6 SLC6A19 MUSK CNTN2 PHB1 SST PNKP SMARCA5 HNRNPL STRADA FDFT1 NUCLEOLIN SLC13A2 OR8K5 ITGA10 MEIS2 GLMN GRIK4 ACKR1 NDUFA13 PNLIP POU4F1 FCER1A NEUROD2 FAF1 OR1F1 USH2A LANCL2 WIPI1 RARB WDHD1 INHA NRAS MED27 DGKD IFNA5 CDH13 TAF1L SPINK5 CYTL1 TAF1C RPL19 SRGN SLCO1B3 NME5

Column: 41598_2018_25357_MOESM4_ESM.xlsx-Pathway_database-Unnamed_372
Caption: we queried the induced DE genes in the MSigDB database32. Nine of the top 1**5**  Supplementary table 5
Genes (86): POU4F2 PAX8 ERCC2 TAF6L PIF1 FANCA GOLGA5 DGUOK IFNA6 SMC1A LRPAP1 RPL21 SDAD1 NEUROG1 TRPV5 TAF1L GTPBP4 KLRB1 PLG GRIK1 KCNQ2 HNRNPM PAK2 OR1D5 WDR4 WNT5A ITGA11 S100A7 MAVS NOL3 NTS CNTNAP1 FCER1G FFAR1 POFUT3 SRGN INHBA LCK STAB2 TAC3 TBX5 DAPK1 FIZ1 WNT2B DCBLD2 SLC4A11 SLC14A2 ZWINT TBL1XR1 CDK11B NCR2 SSTR3 UTS2 FLT4 MED30 OR1G1 MAST1 SLCO2A1 GRIN1 PPIH STRADB RB1 SAE1 PNLIPRP2 POLA1 MYO9B GLI2 GLRB RPS13 MEN1 LATS1 UTP3 PSAP SLC6A2 GOLGA4 LYN SMARCC1 MYOD1 CHRNA3 NDUFS3 FNTB NCOA4 PHEX OR8S1 PSMD2 SST

Column: 41598_2018_25357_MOESM4_ESM.xlsx-Pathway_database-Unnamed_373
Caption: we queried the induced DE genes in the MSigDB database32. Nine of the top 1**5**  Supplementary table 5
Genes (83): COG2 OR8U1 FOXP3 TCEAL1 FLNA TEK SSTR3 MAVS PTGIR TAB1 GRIN2A NF1 MYOM1 CDK14 IFNA7 PNPLA2 TCF12 PITX2 POLD1 NOTCH1 FUT2 RPL22 ERCC3 TACR1 GOLGA5 WNT5A SCG2 SLC6A20 POU4F3 CHRNA4 SST GLMN FFAR2 DCLK1 LDB1 LDLRAP1 VAX2 DHCR24 MCTS1 PHKA2 NCOA6 HNRNPR GOLGB1 GMFB MFN2 FCER2 WRN NTSR1 SBF1 MED4 PPP1R9B MAFA SMC1B STX1B SLC15A1 TAF2 PBX1 LRPPRC GUK1 KCNQ3 OR1I1 RBAK KLRC1 NFAM1 SEC23IP FANCC IQCB1 DAPK2 VANGL2 MZF1 XCL1 SLC5A7 PAM TAF8 TRPV6 PLK1 GRIK2 SMARCC2 ITGA2 PSMD3 STAT1 OR52A1 FLVCR1

Column: 41598_2018_25357_MOESM4_ESM.xlsx-Pathway_database-Unnamed_374
Caption: we queried the induced DE genes in the MSigDB database32. Nine of the top 1**5**  Supplementary table 5
Genes (84): SURF1 SMC3 DDR1 TARBP1 LIMA1 OR8U8 VIPR1 DAPK3 UQCRC1 NF2 TACR2 PLAGL1 GLRB FARS2 PNPLA3 KCNQ4 SCG5 GOLGB1 GRIK3 IRX4 HNRNPU IFNA8 NAA15 FFAR3 GNPAT NFATC1 NMBR CHRNA6 FRK TFAP2C SSTR3 MBIP MAML1 OR1J1 RBBP8 WNT7A MED6 PSMD4 SLC16A1 GOLIM4 RPL23A PRICKLE1 NTSR2 ERCC4 NDUFS4 XPO1 TCF3 LGALS1 OTOF FDFT1 MYOT TAF5 PICK1 MIA3 KLRD1 XCL2 POLA1 SLC6A3 SMARCD1 PBX3 RPS14 DHCR7 LTBP2 ELOC VCX3A ITGA3 FUT4 NOTCH2 PTK2 STAT1 FMR1 SLC6A4 TAF1 COL17A1 CDK2 GRIN2B POU5F1 HAND1 SCGB1D1 MDFIC PRKN FOLH1 STK17A POLE

Column: 41598_2018_25357_MOESM4_ESM.xlsx-Pathway_database-Unnamed_375
Caption: we queried the induced DE genes in the MSigDB database32. Nine of the top 1**5**  Supplementary table 5
Genes (85): NPM1 RPL24 POU1F1 PML PIGA FARSB MED7 ITGA11 GMFB NFATC2 GOPC FOLR1 KLRF1 GRIN2C LGALS12 POU5F1B OR1J2 PTPN1 POLE2 CHRNA7 IFNAR1 CDK2AP1 TAF1L PARN SLC6A5 TGFB2 STK17B UQCRH TCF4 HAND2 NF1 GNRH1 SET FURIN YWHAH FGFR1 ELOA GOLIM4 FUT5 NFKB1 DAPP1 FOS MID1IP1 KCNS1 FFAR1 PRM1 PNPLA8 TARBP2 ITGA5 SENP7 HNRNPUL1 STAB1 MAML2 TACR3 SCGB1D2 NARF STK17A LYST LIMD1 MED1 SLC16A2 XRCC6 MC1R TAF5L GRIK4 SMARCD2 DDR2 NMUR1 NAA16 OR9A2 RBFOX2 DHRS1 ERCC5 SPC24 PSMD5 SLC9A1 RPS15 FFAR4 COPA VEGFA TAPBP PBX4 OTOR YARS1 VSX1

Column: 41598_2018_25357_MOESM4_ESM.xlsx-Pathway_database-Unnamed_376
Caption: we queried the induced DE genes in the MSigDB database32. Nine of the top 1**5**  Supplementary table 5
Genes (86): MC2R LGALS9 STAT1 POMC CHRNB2 PCBD2 VLDLR TAS1R1 STK17B KLRG1 SLC16A3 DHRS4 MAML3 NMUR2 TAF6L PARP1 OBSCN POLH RBM14 FGFR3 SLC9A7 TCF12 DEGS1 OR1J4 FOSL1 ERCC6 TAOK2 SET STK3 IFNAR2 SCRG1 GRIN1 NFKBIE POU3F2 MEIS2 OXTR POU6F1 PSMD6 CDK5 RPS15A ITGA2 GNRHR PIGB FAS KCNS3 ZACN CRIPTO MIF XRN2 NANOG NFAM1 TGFB3 FRS2 SLC6A6 TRAPPC10 TAPT1 SMARCD3 ZIC1 GRM1 ITGA8 PTPN6 HNRNPDL TBX10 COPB1 MED12 M6PR GPAA1 SFN POLG FUT6 OR9A4 WDR1 RPL26 YWHAG FUT1 NCAPD2 SPC25 GOPC NPTN NFATC3 FFAR2 PRM2 LITAF GNPAT DAXX HCFC1

Column: 41598_2018_25357_MOESM4_ESM.xlsx-Pathway_database-Unnamed_377
Caption: we queried the induced DE genes in the MSigDB database32. Nine of the top 1**5**  Supplementary table 5
Genes (84): ZNF141 PPARD RAB5A PRPF18 SHROOM1 GRIN2A TAOK3 LIF DHRS9 TBX19 SLC16A4 SLC6A7 FUT7 SMAD3 SCUBE1 POLR2K ITGA9 CHRNB3 FOSL2 POLH DBNL LMX1B NFE2 WFS1 ITGA7 POFUT3 TMED1 FGFR4 YEATS4 IFNB1 MAP2K3 STK4 POU6F2 MLF1 NRCAM TGFB1 PSMD7 KCNV1 FUT1 CDK5R1 PIGC SSNA1 TAS1R1 RPL27A PEX14 ERCC8 MC3R STK17A HOXC10 CIAO3 FFAR3 TRPC1 GPAA1 STK3 SMARCE1 NUCLEOLIN NHEJ1 NPBWR1 DGKD MEN1 OR1K1 MALT1 TAF9 HCFC2 NFKBIL1 P2RX6 OR9G1 FASTK LANCL1 MED13 GPR45 COPB2 YWHAH TAS1R2 VWC2 OPN1LW GRPEL1 RBPJ GPC3 SGK1 PLPP1 TCF15 PARP2 GRM2

Column: 41598_2018_25357_MOESM4_ESM.xlsx-Pathway_database-Unnamed_378
Caption: we queried the induced DE genes in the MSigDB database32. Nine of the top 1**5**  Supplementary table 5
Genes (83): RELA HCLS1 SMAD4 TAX1BP1 STAG1 RAC1 PSMD8 TCF19 ITGAX FIS1 MNT MAP3K13 COPE GRPEL1 SLC16A5 METTL1 LAT STK17B LRRFIP1 NFX1 PPM1D ZNHIT3 ITGAD CHRNB4 YWHAG CDK5RAP2 DIABLO TNFAIP6 POLI TRPC3 EREG MED14 OR9G4 NFKB2 PIGF NCOA6 TAS1R2 PARP3 GPC4 DGKK TAS1R3 SHROOM2 GRIN2B OPN1MW LITAF PFDN5 TBX2 ZBTB16 TGS1 KDELR1 DDAH1 IFNG TEK FUT2 FBXL2 RPL28 HSPD1 PPARG PLPP3 PABPN1 OR1L1 SGK3 FGFR1 MC4R POLR2L FUT8 FOXA3 WFS1 MAP1S SMC3 NDC80 NPBWR2 GTF2F1 SLC6A9 NKX2-2 STK4 GRM3 NRDC PRPF31 SDF2 TARBP1 FXYD1 ADGRG1
